Paper: PMC4241798
Gene lists read by software from the paper's tables and supplementary files (Rummagene). Names were converted to human gene symbols, whatever the organism studied; row order is not kept.

Column: acn30001-0721-sd1.docx-0-Unnamed_0
Caption: Immunoblotting was optimized and performed with standard Western blot principles (Table **S1**)  Details of antibody origin and protocol. Detailed description of antibodies, origin of purchase, molecular weight quantified, blocking solution, and dilutions used for immunoblotting
Genes (7): BDNF GAPDH CREB1 ALB GFAP IL6 BCL2
